Source: Rummagene, which extracts columns of genes from supplementary tables. Genes are given as human symbols even where the study used another organism, and not in the table's order.

Genes (11): F8 F2 MAMLD1 F5 F12 ATP5PF F3 F9 F10 F7 F11
Column: 12938_2025_Article_1462.nxml-Table_2-Num

Paper: PMC12584457
